Paper: PMC12355224 (part 1 of 2)
Source: Rummagene, which extracts columns of genes from supplementary tables. Genes are given as human symbols even where the study used another organism, and not in the table's order.

Column: Table2.xlsx-Age-associated_B_cells_LUAD_vs-Unnamed_0
Genes (1083): ORMDL1 DEK TBCB SF1 KRT10 APRT CXCR4 ARHGAP15 FBL SEC61B ARHGAP24 NUCKS1 ATP5F1B HNRNPUL2 GNB1 CDV3 BLNK TBC1D5 AHNAK BACH2 MRPL54 PDS5A GSTP1 NCOA3 CAPG PKM MS4A1 UBXN1 VPS28 HCLS1 TBC1D1 CD47 NR4A1 SPG21 ADGRE5 EID1 WDFY4 RAB2A PRMT1 CIAO2A MYCBP2 ETS1 ATP5PO SRSF9 STK4 GNG7 EMP3 UBA52 SEC62 MYC PRDX5 ALOX5 TOMM6 ZEB2 JUNB PFKL ANP32B SSR2 SKAP2 PPP1CA EIF3L RBM38 IRF7 HSPA9 BBLN OTUD1 MORF4L1 NSA2 SEC11A TNRC6B SELENOK MRPS21 CNN2 CCDC85B CDC42SE1 LCP1 PSMB6 ZFP36L2 PPP4C ACTG1 SRGN SIGLEC6 NAP1L1 SERF2 RASGRP2 CYB5R3 DRAP1 OSBPL8 GHITM FTH1 U2AF1 SKAP1 TBCA TTC17 EIF3H PSMB1 C1QBP NDUFS5 SRSF11 PLEKHO1 DOCK8 SNX17 SSNA1 NDUFB2 ARHGAP25 EML4 SIK1 EPS15 RBMX RBM39 UTRN YBX3 LTB TMBIM6 TMEM14B PAPOLA TMEM131L BLK B2M CAPNS1 RAP1A SERBP1 HLA-DQA1 SERP1 GPX4 ZNF331 CSK B4GALT1 RAB5C ANXA11 SSR4 ATP6V1G1 TFEB H1-2 SSBP4 TNFRSF1B KRTCAP2 TMSB10 CLECL1 OAZ1 TCEA1 RBM17 BZW1 ARL6IP1 NR3C1 PSMD8 TTN SERPINB1 TRMT112 LDHB SET CD72 EEF1G REL EIF4B AMFR TAPBP TOMM22 CDK2AP2 HADHA SNU13 MYL12B MANBA PNRC2 KHDRBS1 CD22 HINT1 IQSEC1 CMTM7 ARHGEF18 ANKRD12 TLN1 CDK13 HMGN2 CHD1 DDX24 EVI2B USP15 PHF3 ECH1 EBF1 REEP5 SP140 TNFRSF14 DMXL1 RNF141 GSTK1 EAF2 CD37 UQCRB SRRM2 HLA-F ARID5B MCUB UBE2B LIMD2 SYK HLA-A VAMP2 WASF2 RAB11FIP1 STX7 ICAM3 DYNLL1 R3HDM2 IFITM3 WDR1 ACIN1 S100A6 FOXP1 IER2 SRP14 GTF3A FTL CYB561A3 MYH9 TPI1 SFPQ SF3B2 ATP5PF SUMO2 SCAND1 BTG2 RB1 PFN1 LITAF SNRPG TAGAP LRRFIP1 PLAC8 S100A4 PSMB9 BLOC1S1 ENO1 STK17B PSMA2 SHMT2 TMA7 ITGA4 PPP1R15A SEPTIN7 CD44 S100A10 SMC6 CTSH NUCLEOLIN LAPTM5 ELOVL5 COX5A FNBP4 SMAP2 MAP4K4 NDUFA1 ADD1 FCHSD2 RCSD1 ZFP36L1 NDUFB9 RSL24D1 H3-3A EIF3I FAM3C LSM14A POU2AF1 SEMA4B EIF3M STK24 NME2 ARF5 CORO1A MICOS10 PEBP1 DAZAP2 ORAI2 XRCC5 TMEM59 ATP2B1 ST6GAL1 MYL12A PHKB TSPAN3 PAX5 TGFB1 FCRL1 GNA13 UBE2D3 SELENOH TENT5C ADK UBXN4 PNISR CUTA DDX17 CLIC1 VCP CHCHD2 PSMB3 JUND KMT2A GRN CD55 PNOC EIF1B NDUFAF3 PPP1R2 ANXA2 PSMD4 ALOX5AP ARHGAP45 ARF1 PPP4R3B H3-3B GGNBP2 ATP6V0B OSBPL10 MRPS6 TMEM131 N4BP2L2 SLC25A5 IER5 S100A11 CTSZ MBD2 RNPEPL1 HSP90B1 CTSC TMEM50A NIPBL CLEC2D PGK1 PFDN5 CSDE1 FCGR2B LY86 OST4 BIRC3 TLR10 IL16 RGS2 DUSP2 SRSF5 NHP2 TSPAN33 COX8A IRF1 EIF1 COX7A2 ATP5PB TTC3 RACK1 PARP15 NR4A2 HLA-DPB1 PPP1R14A TPT1 TOMM7 GMFG LAMTOR4 FCRL5 POU2F2 CSGALNACT1 NDUFV2 RBBP4 HNRNPR RBM3 MAP1LC3B CMPK1 STAT3 JUN SPIB ANKRD44 VPS13C CTDNEP1 ARPC4 FUT8 LRBA CYBB KTN1 ARPC3 ATP5MC3 AFF3 GRK6 DYNLRB1 NOP53 SRSF7 RAB11A SF3A1 VOPP1 SELENOW TXNIP PPP2CA MED10 ARHGDIB MAP3K2 CNOT7 MTPN STUB1 EMD TRAM1 SRI FAU P2RX5 DNAJC15 TAX1BP1 SNX3 IFITM1 SQSTM1 APEX1 CAPZB BCL7C ARHGDIA VAMP8 CIB1 HSPA8 PALS2 ELF1 RBM25 NME4 CDC40 SPCS3 EPC1 PRR13 INPP5D PTPN6 CCNL1 ATP6V1F C11orf58 CMTM6 PPM1G SLC25A3 PPIA TKT HLA-B TCL1A TRIM22 NEDD8 ABHD17A RABGAP1L CDC37 CALHM6 DAD1 ARL6IP5 CARD11 ROCK1 GABARAPL2 PTGES3 BDP1 SNRPD3 THRAP3 ADD3 ARGLU1 BRK1 EEF1A1 CYRIA PDCD4 ACTR2 FUS CIITA IKZF3 CAP1 SPTAN1 MARCHF1 DDX21 SMG1 TUT4 POLR2L PPDPF LILRA4 C19orf53 TUBB6 LYN CD1C IL10RA HERPUD1 COX4I1 PSMB8 JMJD1C PRRC2C VIM ASH1L SLC25A6 PNN HLA-DQB1 CDC42 SYPL1 LUC7L2 RSL1D1 IGFLR1 PSME2 APBB1IP COX7B FIS1 MARCKS SNRPA LAMTOR1 NDUFB8 COX7C ISCU CUL3 MTDH CNPPD1 WTAP UBE2V1 PLP2 CYBA ATP5F1D UGCG PRELID1 FOS HMGN1 METTL26 MDH2 RASGEF1B EIF4A2 HLA-C MACROD2 TNFRSF13B ACP5 CAT HNRNPF PCDH9 PARP14 SPINT2 HNRNPA3 BAX TPR NDUFA13 FCRL3 WSB1 ODC1 PPP1R18 LOC102724971 CORO7 HNRNPU WDR83OS ATM LMBRD1 PCM1 RAC1 TUFM RBBP6 PLD4 RNF126 SSH2 ELMO1 SLTM KIF2A H1-10 HIGD2A UQCR10 MATR3 SH3BP5 RIOK3 PABPN1 TMBIM4 SUB1 FDFT1 SBDS TBC1D10C H1-4 HSP90AB1 HLA-DMB IL2RG HSPB1 SRRM1 KIAA0040 SNRPB GAPDH DCXR TRAPPC5 PPP2R1A PARP1 UFC1 EVL UBL5 PDIA6 IFI30 PCBP1 TSTD1 UQCRH SPCS2 NOP58 PSMA7 HSPA5 TXNL4A SRPK2 G3BP2 RBM8A MKNK2 NFKBIA SARAF HLA-DRB5 WAC DDT DDX6 EIF4G2 MAPK1IP1L IFNGR2 PTPRJ FXYD5 TLK1 CCNI TLE5 PARK7 ATP6V0E1 EIF4A1 RSRP1 BCL2A1 EIF2S3 PPP1CC CHD2 MPHOSPH8 PAIP2 HCK BANK1 BOD1L1 RAPGEF1 TGFBR2 TPM4 DBI VASP MBNL1 LAPTM4A NDUFB11 SRSF10 BCLAF1 HVCN1 CYCS TRAPPC1 COX6A1 GNB2 CEP350 PTMA SNX2 ARHGAP17 PPIB CD83 FMNL1 UQCR11 ARID4B PPM1K WIPF1 PSIP1 CHPT1 CD99 H2AZ2 HSPE1 CSNK2B GUK1 MYL6 CHCHD10 CDK14 TSC22D3 ZNF706 SEPTIN9 CALM2 CELF2 HNRNPA1 ITM2B HMGA1 COBLL1 CCDC50 FNBP1 ADAM28 VPS51 ATP5IF1 AUP1 EIF3K GNAS LSM2 KMT2E AKAP13 ATP5MF PIK3AP1 ITGB2 HNRNPA0 TOMM20 TRAF3IP3 NFKB1 ALKBH7 CYTH1 RALGPS2 CD74 GNAI2 PSAP IRAG2 ACTB NPC2 CAST GYPC FGR SCAF11 TRIR NDUFB10 JTB RESF1 SYTL1 SEPTIN6 CYBC1 EGR1 MTSS1 TBC1D22A AKR1B1 IFT57 ITM2C ARLN CNPY3 CSTB CHLSN HLA-DQA2 SSU72 POLD4 PABPC1 SUN2 SOX5 UBE2I ARPC1B PIP4K2A R3HDM4 POMP HNRNPL EIF3E BCL2 RAP1B HNRNPUL1 TPM3 LPP YWHAH UQCRQ GRK2 RAD21 FOXN3 H2AZ1 YPEL3 COXFA4 AURKAIP1 KPNB1 HLA-E SLC44A2 MAP3K1 UBE2J1 CAMK1D ANXA4 TXN ABI1 BRD2 EDF1 SLC38A1 ATP5F1E EEF2 FAM107B YBX1 SNX9 SOD1 ARPC2 PRPF8 CYLD HNRNPM CD69 CDKN2D ZFP36 GABARAP RAC2 HLA-DRA ACTR3 CAMK2D PSME1 COTL1 HLA-DMA BTG1 RHOA BTF3 TRA2B SF3B5 RAN SELENOF FCMR PGLS RHOH SAP18 QKI DBNL JCHAIN CD48 COX6C TUBA1A GGA2 PNRC1 PRKCB SPCS1 ZNF207 RTRAF IFI16 CTSS DDX5 PRDX1 IRF2BP2 EZR H4C3 HDAC9 SIPA1L1 RELB SYNGR2 BIRC6 CAPZA1 KLF2 CNBP CALM1 IFITM2 CYFIP2 COX7A2L MEF2A OSTF1 IDS TPD52 HNRNPC DOCK2 HP1BP3 PTPN2 TAP2 HMGB1 UBALD2 ATRX UCP2 RNASET2 HPS1 RNASEK PPP3CC LGALS1 CEMIP2 LSP1 DUSP1 DENND4A FLNA SH3BGRL3 RAD23A C12orf57 RNF7 SKP1 SLC2A3 GPR183 KLF3 COX17 ANGPTL1 ATP6V0C ENSA CBLB SP100 NIN RNPS1 TALDO1 MCL1 YWHAQ ZCCHC7 ATP5MC2 STRBP PDLIM1 BPTF COMMD6 FLOT2 CD24 TAGLN2 TUBA1B FCRLA ITGB1 LSM7 WAS ISG20 FAAP20 TAF10 GAPT PPP3CA PRDX6 MSN CYRIB HNRNPDL SMARCB1 GRB2 DDX3X CAPN2 PTPRC NACA GPCPD1 MIF MZT2B ST13 USP34 PELI1 EEF1B2 ERH BCAP31 ERGIC3 MAP3K8 CLNS1A HNRNPD OXA1L UXT GLIPR1 SPI1 HSH2D LDHA FCRL2 SON H1-3 UBC PLEK ZC3H15 HNRNPA2B1 ITSN2 EIF5A ACAP2 ACO2 ERBIN SH3BGRL NDUFA11 LAMTOR5 EEF1D SMIM14 PCGF5 KLF6 COX5B OGA GDI2 BMP2K MAF1 MEF2C XRCC6 SF3B1 TMEM258 PTBP3 CD79A NPM1 LBH NIBAN3 ANP32A ARL4D MIEN1 RBCK1 PCBP2 EFHD2 GPSM3 ITGB7 COX6B1 ERP29 IQGAP1 UBE2D2 CCT3 CCND3 APH1A TNFRSF13C ACAP1 TMEM243 AP2M1 SHOC2 SP110 TCF4 HLA-DOB EIF3G PHB2 EIF3D DUSP5 PNPLA2 CCS SETBP1 BRD4 PRDM2 ARPC5L LOC102723407 HNRNPH3 SIPA1L3 EIF3F YWHAB ADAR PIKFYVE NDUFC2 SAT1 SWAP70 ZNF318 NDUFS7 ANXA6 HMGN3 FKBP8 YWHAZ CD81 HLA-DPA1 RFTN1 SCIMP RABAC1 CRIP1 ARHGEF1 TUBB RGS19 PAN3 ATP5MK DPP7 CD19 GNG5 HLA-DRB1 RNF19A SEL1L3 YPEL5 MAP2K2 SETX ZBTB20 RHOG TMSB4X PTP4A2 TSPO SELL KMT2C CD52 U2SURP CALR RHOB CIRBP ANAPC16 DOCK10 TERF2IP TM9SF2 TCF25 PPIG ATP2A3 UBB NSD3 CD82 SNRPD2 ELOB PSMB10 LY6E GPBP1 ARPC5 MX1 IKZF1 RIPOR2 BIN1 NDUFA3 MOB1A CFL1 NGLY1 PLCG2 ARIH1 ATP5F1C IRF8 BBX ARF6 ITPR2 PAK2 GPX1 NSMCE3 ARL6IP4 ATF7IP CYTIP ZFC3H1 HNRNPK CDKN1B CD79B RUBCNL PTPN1 SMCHD1 NCOR1 DAPP1 SEPTIN1 JAK1 SCPEP1 ANP32E CDC42SE2 CD164 ATP5MG JAZF1 TAOK3 TNFAIP8 CCNH HSP90AA1 UVRAG SMDT1 COPE CXXC5 C9orf78 ATP5F1A CD53 VEGFB REX1BD PDIA3

Column: Table2.xlsx-Age-associated_B_cells_pre_vs_p-Unnamed_0
Genes (890): XRCC6 PRR13 DYNLRB1 ATF7IP ADK PLEK CAPZA1 HSP90B1 PRKCB CDC42SE2 TGFBR2 PDIA3 ARF6 TRAPPC1 LSM7 TALDO1 PNISR NR4A2 ATP2A3 KRT10 PARP14 ATP6V1G1 HLA-DQB1 COX8A CDKN1B CAP1 TMA7 CNBP GPX1 JUN IKZF3 TUBA1A TNFRSF13C CD22 ATP5PO SSR4 CXXC5 BIN1 UXT PNRC1 NAP1L1 PNRC2 CNPY3 NFKBIA NME2 AFF3 CAPZB SP140 DBI SNRPD2 RNPEPL1 FAM3C CDC42 UBXN4 PFDN5 ATP5MC3 PALS2 PCBP1 RBM25 ITM2C ELOB JMJD1C BCL2A1 BAX GPSM3 PTPN6 ATP5PB YPEL3 RAC1 PPP1R14A SETBP1 DDX24 CAMK2D ARPC4 SNRPA NDUFS5 HSPA8 HLA-DPB1 CD44 PLAC8 VOPP1 SMDT1 TLE5 DAZAP2 B2M SH3BP5 EIF3D ATP5MC2 BLOC1S1 SP110 CALR FCRL2 CORO1A CCND3 ARHGDIA LDHB TPI1 JAZF1 BLK CIAO2A STX7 FOXN3 CD164 PSMD4 VPS51 NCOA3 VCP MAP3K8 DDT CELF2 ZNF318 IFNGR2 ARHGAP25 BACH2 SPINT2 CIB1 SSH2 H4C3 IDS GSTP1 UBL5 RNASEK HLA-E IL16 CCDC50 JAK1 PCBP2 TBC1D22A SCAND1 RBM39 SEPTIN6 MYC IL2RG BIRC3 ADD3 PGK1 BANK1 PPP1R18 ELOVL5 TUT4 CXCR4 NDUFB11 ARF1 COX6A1 ARPC5L HMGN2 TCF4 ITGB7 OSTF1 LY86 FNBP4 MCUB RHOG SRSF10 GGA2 ACTR3 TMEM131 CEMIP2 PABPC1 DDX5 JUND FCRL5 EIF4G2 GTF3A EFHD2 BRK1 OST4 LBH VAMP8 STRBP HLA-B RALGPS2 PFKL RAP1B MOB1A EIF2S3 ECH1 SCAF11 IFITM3 HLA-DMA PPP1R15A S100A6 SIPA1L1 ENO1 DYNLL1 ACTR2 VPS28 EEF1G PNOC STK4 CHD2 PTPN1 CSK ATP2B1 CSGALNACT1 COBLL1 FTL MED10 EIF3M NOP53 SAP18 GRB2 GDI2 TLK1 HLA-DQA2 FOS KTN1 CD24 LSP1 SRSF11 GNAI2 EEF2 HSP90AA1 OTUD1 SOX5 EAF2 SF3B2 CD69 ATP5F1C PPP1CC PTPN2 SELENOF PSME2 TOMM20 UQCR10 SPI1 LAPTM5 ARHGEF1 VIM ADGRE5 FCMR FCHSD2 PPP1CA HVCN1 MATR3 APH1A UBE2J1 HLA-DRA MBNL1 DAPP1 EBF1 JTB UBA52 H1-10 SCIMP COX4I1 HNRNPC MYH9 CSTB NDUFB8 RAD23A UQCRB TAP2 ATP6V0B SRGN PPIB RSRP1 NSD3 NDUFA1 LMBRD1 SF3B1 FAM107B TXNL4A MYCBP2 HNRNPA3 UVRAG FXYD5 TLN1 SEMA4B ZBTB20 NDUFA11 DRAP1 MCL1 TMBIM4 SNRPG ZNF207 ERP29 XRCC5 MYL12A SSR2 ELMO1 CFL1 PPP1R2 JUNB PLD4 CORO7 PKM ICAM3 ENSA FGR CD48 GPX4 ZFP36 FKBP8 ODC1 MYL12B CTSH TAGAP GYPC HLA-DMB STK17B PAX5 IGFLR1 MRPS21 GSTK1 ITSN2 ADAM28 PNPLA2 PHKB EIF5A KLF2 LSM14A PEBP1 EPC1 TBC1D10C PSMB9 TUBB6 CAPNS1 SELENOH OXA1L HCK ERH B4GALT1 PCM1 SRP14 S100A4 TTN PAPOLA CAST WDFY4 SRSF9 S100A11 TUFM TBC1D5 KLF6 EIF3G ROCK1 RNASET2 ANXA11 CD83 SMAP2 SWAP70 ATRX CD52 SUB1 PDCD4 FTH1 ADD1 CNPPD1 CLEC2D C9orf78 CLIC1 COTL1 SIK1 CYLD HMGN1 APEX1 RBM38 COPE CRIP1 TSTD1 ATM ANP32B IQGAP1 CDC42SE1 HP1BP3 HLA-DQA1 GPR183 TTC17 ST13 ARHGDIB CD79B SLC25A3 NDUFB2 PNN UBALD2 H3-3B RAB11FIP1 HSPB1 TBCA TNRC6B PAIP2 TNFRSF13B ARGLU1 FMNL1 SET GAPT DUSP2 IL10RA PTGES3 OSBPL10 RB1 LY6E LOC102723407 TRAF3IP3 HLA-C RAB11A NIBAN3 OAZ1 LAMTOR4 FUS CCNL1 HLA-F EID1 HNRNPDL SEPTIN7 MIF TXNIP PIKFYVE NCOR1 ATP5F1D MAP3K1 CDKN2D WIPF1 WSB1 IFI30 GGNBP2 SARAF EIF1 UBXN1 SERBP1 IQSEC1 SH3BGRL3 HERPUD1 ATP6V0C SYPL1 FCRLA UQCRH RACK1 DAD1 COX6B1 ALOX5AP U2AF1 CBLB SON PDLIM1 AUP1 RSL1D1 TKT AMFR HCLS1 ANXA4 SP100 COMMD6 POU2F2 EMD SPIB PGLS KRTCAP2 TSC22D3 RUBCNL C19orf53 CD19 PLCG2 SRSF5 NDUFB9 PPIA TAX1BP1 YBX3 KLF3 MTSS1 THRAP3 TMEM59 ANKRD44 SF3B5 OSBPL8 CYBB BZW1 CYRIA EIF3K TRMT112 CAMK1D KMT2E MTDH PAK2 ARPC3 ACTB POU2AF1 BBLN CDK2AP2 CALM2 FIS1 UCP2 CYB561A3 S100A10 RASGRP2 RGS19 UBE2D3 EIF4A1 CD37 CHCHD10 ATP5F1E RHOA SELENOW RBMX EML4 TMEM258 PTMA EMP3 TAPBP IRAG2 TMSB4X MYL6 MORF4L1 H3-3A SSBP4 PPP2CA SKP1 TENT5C BCL2 YPEL5 CYFIP2 SERPINB1 SQSTM1 MAP2K2 SMARCB1 PTBP3 FBL RESF1 ATP5MG G3BP2 LGALS1 CLNS1A TOMM6 HINT1 RTRAF MSN CD79A TRAPPC5 TTC3 PABPN1 FCRL1 HMGB1 IRF1 POMP APRT TPT1 SNRPB RSL24D1 MZT2B SMC6 EIF4A2 FLNA GRN ERGIC3 DOCK8 HNRNPA1 USP15 RNF19A HDAC9 HSP90AB1 CDK14 SRRM2 TSPAN33 TUBB ACAP2 ETS1 PSAP HADHA DDX6 SH3BGRL WTAP CYRIB SMCHD1 PIP4K2A ACP5 CHLSN SUMO2 PELI1 MDH2 SOD1 PHF3 HNRNPU C12orf57 SLC2A3 BIRC6 ATP6V0E1 PSMA7 INPP5D ARPC1B PFN1 HIGD2A LAMTOR5 TPM3 RNPS1 GABARAPL2 UBE2D2 SLC25A6 CNN2 VEGFB IFT57 UBE2B TRIR SFPQ EVL CSDE1 COX5B PARP1 PSME1 LRRFIP1 UTRN SYNGR2 CHCHD2 PHB2 IRF2BP2 LIMD2 ISCU RCSD1 TNFRSF1B CD82 PTP4A2 YWHAZ SNX9 TSPAN3 NEDD8 SLC25A5 TFEB SELENOK MEF2A CTDNEP1 SEL1L3 HNRNPM NACA SNX2 COX7C CYB5R3 PLEKHO1 HNRNPD CALM1 LTB NPM1 GHITM ORAI2 TMBIM6 RAN GUK1 ZNF331 CLECL1 TMEM50A IKZF1 TOMM7 ITGA4 DDX17 BTG1 CMPK1 SYK RHOH EIF4B ATP5PF EIF3L IFITM2 TGFB1 PARP15 PSMB1 DEK HSPA5 PRDM2 TPD52 EEF1A1 LCP1 CD53 CMTM6 SPCS1 VASP REEP5 RIPOR2 EVI2B GAPDH IER2 DDX21 PPP3CC LDHA R3HDM2 LYN TBCB DDX3X STAT3 H1-3 RNF141 POLD4 ITM2B MAP1LC3B CD55 CUTA ARL6IP5 EGR1 PPM1K EIF3F ANKRD12 FCRL3 COXFA4 PLP2 REL CDV3 NSA2 HMGN3 TAF10 PPDPF ANGPTL1 ARLN SLC44A2 ARHGAP17 HLA-DPA1 MS4A1 SBDS PPIG HNRNPA2B1 TUBA1B ARHGAP15 SSU72 SRSF7 SMIM14 SERF2 YWHAB MEF2C SRRM1 CIRBP GNB2 ZFP36L1 BCAP31 CD1C COX7A2 CSNK2B RHOB SUN2 APBB1IP RABGAP1L SPTAN1 R3HDM4 FOXP1 ANAPC16 PPP2R1A BRD2 PRELID1 SEPTIN1 FAU ANXA6 BTG2 U2SURP WASF2 SNU13 ALKBH7 CD72 CYBA CTSZ WDR83OS SEPTIN9 YBX1 UQCR11 IFITM1 MTPN SEC62 HLA-A GABARAP PSMB8 CAPG CIITA NDUFV2 SF1 NPC2 ATP5F1B CTSS FCGR2B ATP6V1F FDFT1 PRDX1 SEC61B ZFP36L2 ACTG1 ZCCHC7 MX1 CDC37 RASGEF1B BOD1L1 HLA-DRB5 MAPK1IP1L TSPO CD47 LAMTOR1 COX7A2L ITGB2 PPP3CA ZEB2 DUSP1 GNB1 EIF1B DOCK10 AP2M1 EIF3E ARHGAP24 ARPC2 PPP4C UBC LAPTM4A BRD4 COX6C RAC2 CHD1 SAT1 CHPT1 EEF1B2 RABAC1 SLC38A1 RBM3 ATP5F1A VAMP2 BPTF COX5A AKAP13 UFC1 UBE2I RAB2A UBB CYTH1 P2RX5 HNRNPK ATP5MF MKNK2 ARL6IP1 SERP1 NFKB1 C11orf58 H2AZ1 PSMB10 H1-4 ARL6IP4 HNRNPL RGS2 ARID5B DBNL TNFAIP8 PRDX5 AHNAK GNAS RBBP6 SRPK2 IER5 RBBP4 SELL GNG7 EIF3H PTPRC ELF1 GPBP1 ATP5IF1 CCDC85B ITGB1 EEF1D NDUFA13 KHDRBS1 SKAP2 MARCHF1 SNX3 PRRC2C HNRNPA0 EDF1 WAS MAP4K4 VPS13C CCNI ISG20 CD81 NR3C1 TAGLN2 NUCLEOLIN ZC3H15 H1-2 MARCKS ST6GAL1 HLA-DRB1 GNG5 YWHAH TXN KMT2A BTF3 ZNF706 NUCKS1 TCEA1 LITAF GMFG NIN ARPC5 TMSB10 CD74 H2AZ2 PARK7 EZR NDUFC2 CD99 PSMB3

Column: Table5.xlsx-Pre_vs_Post_RNAseq-Unnamed_0
Genes (386): PICK1 SMAD2 ZSWIM1 ZBTB44 ACTR3B CNOT7 CHORDC1 ELOA TNFRSF25 EXOSC7 ZNF367 COMMD9 ZNF639 ARL14EP VPS35L PIGQ GNPTG RASA1 MC1R MTHFD1L AGPAT4 PHF10 PHF20L1 CCNE1 MAPK6 ICAM2 UNC13B ABHD5 TTLL7 LRTM3 PCSK6 RYR3 HMOX2 RAB2A UTP4 COXFA4 NEFL RFX2 HAUS3 TCAIM DMTN NFKBID CUL4A FBXO2 WDR74 KLF4 PFDN4 CAMK2N2 NEMP2 NAB2 RGL4 IRF8 KIF3C TOM1 TLE1 ELOVL1 ETHE1 GEM MPHOSPH10 ATP5F1E SGSM3 CDC42BPG ERG ZNF565 SBK1 PARVG C21orf58 ATOSB GGH ATP8B2 TBKBP1 RCE1 SLC35D2 LYAR GALE FBXO24 CDK4 FAM133B PSMD7 TRAPPC5 CDC6 CCAR1 FBXL17 KIF5A SLC66A3 TONSL PBX2 NECAB3 ATXN7L3 ALG14 ZDHHC1 TRPC1 ERLIN1 FOXB1 UBAC1 KIAA0930 TP63 DOK3 MRTO4 TNFRSF9 SEC24D DNMT3B ZFAND6 PDE6B RAD51 COL5A3 OFD1 UBE2G1 DGAT2 EMILIN1 CCDC57 ZNF439 ZSWIM3 TBX6 PBK SMIM7 ANP32A ZHX3 BRD9 RAD54B ITCH NOC3L STBD1 DHX37 DCXR UPF2 MAP7 MZF1 SHISA2 PHTF1 TAF1C RHOC GTF2H2C SIRT5 EIF4EBP2 PIGN TMCC1 PPP4R3B ORAI3 ZNF385A ZNF506 KMT5B MRPL58 TUT1 CLHC1 STAP1 CBR3 GPR141 FNDC10 GRHPR FIG4 SLAMF6 ZNF2 HSDL2 ACOT13 AP2A1 HYCC1 SMPD2 KATNBL1 PTCD3 SHARPIN CORO6 SUPT20H CACNB1 ICA1 CTNND1 LLPH TMEM242 ZNF793 COG1 PDSS1 AHSA1 TRPT1 METTL15 FOXJ1 REC8 TUSC2 SLC25A51 CBX8 CDR2 MTNAP1 ZCCHC7 KLRF1 PLAGL1 YOD1 LRRC56 TYROBP NSF CMSS1 BRAF CCNI2 PTPN13 ZNF606 TYW2 KRT18 VEGFA CUL4B ARRDC5 FGFR1 VPS26A GPR82 COL9A2 MISP3 STX10 MINDY1 ZNF175 DHTKD1 NSUN4 KRCC1 IL20RB GLT8D1 ATAT1 BANF1 CCDC74A FEN1 VPS25 PAPLN ABHD17B ZSCAN2 KBTBD4 DOK7 ZNF790 TNRC6A MTUS1 NCK2 POLE RNF220 TBPL1 KLHL6 ADGRD1 GLA FUT4 XPNPEP1 CRCP RECQL5 FAM81A KCNQ3 ZNF248 PLA2G15 NEBL TG ZGRF1 PDLIM2 GLRX5 DIABLO MRPL30 CLIP1 HOXB4 LRG1 COPS3 LHFPL6 TMEM208 GET4 CATSPERB PRSS36 SH3BGRL INPP5K UCHL1 NR3C2 RRP8 TNFRSF14 ZNF593 TOX2 MED1 SLC60A1 DRC4 EPN1 NMB EED PHC1 LRRC8A POC5 SAMD1 ASB6 PLCH1 DBF4B AGO3 NBPF1 CLNK FN3K CTSO RFT1 TRMT10C UBE2H RAB36 KLHL4 PTCH2 DDX56 CDCA7 C15orf61 OPRL1 RILPL1 ARHGEF28 ZNF337 ZNF140 CCDC159 DMXL2 ZNF445 MET H3C6 FKBP1B ZNF774 MPND HTATIP2 BKGD GDPD5 ADGRL2 KIAA1958 LENG9 SUOX SLC10A7 KLRB1 DEAF1 HSH2D TBC1D10A ORC2 THSD1 RNF216 ZNF480 PFAS GSTO1 PAQR4 IRAK4 AKAP8 DHPS TRAF1 ZCCHC18 RGS6 MLH3 RBM34 FOXO1 RUFY3 TEDC2 KBTBD3 PDE6G NPEPL1 ZNF343 LIMK1 DHRS4 ORC1 KNTC1 PDZD7 NPIPB4 TGIF1 TCEAL4 ST8SIA1 MAGEF1 VPS33A GPALPP1 ZNF397 CHD9 FOXRED2 DYRK4 TTC7A OPLAH LDB2 UPF3B SEC14L1 CCRL2 PGM1 ANXA4 RIF1 GPS2 ZNF396 PRMT2IP C1R SLC26A6 CDC14A CHCHD6 DAAM1 PTPA CPEB2 TTC21B CKB TUBGCP3 RUMY3 CHCHD4 ACTL10 TTL EVC2 VCAM1 TROAP CNNM2 GPATCH8 CRIP2 PHF1

Column: Table5.xlsx-LUAD_vs_LUSC_RNAseq-Unnamed_0
Genes (882): MYH6 SELPLG RDH10 CPD TLR4 PPIB SDE2 SLC12A8 GCLC TGOLN2 TBC1D14 MRPL51 GGH SNX22 PDE3B GAD1 PDCD1 FNDC3A PXN NCOA7 ARPC1A SMYD5 GIMAP1 E2F5 LINS1 SRSF9 G6PC3 HSPA5 RNF215 RPL26L1 IER3IP1 RPS27 MACROH2A2 NR1D2 NUF2 PIGP TMEM234 RBM8A IFIT1 GOLGA8M SLC75A1 DNAJB9 RASAL3 SNX21 MYG1 ANP32D COX7A2 LDLR IGHMBP2 CC2D2B RNF41 TSEN34 SLAMF1 HSPB1 CEACAM21 RPL35 PEG10 TMEM267 ZNF410 WNK2 GREM2 CSF1 CLEC7A KCNC3 KIF3B ICE1 ZCCHC9 UBL5 CD9 LRRC43 DEGS2 RPL35A STING1 MPLKIP TMEM186 LACTB2 SLC25A17 PMPCB SEL1L3 NUTM2B SLC35A4 G0S2 HSD17B14 DAPK2 ZBTB46 CYB5R4 HDHD3 SGPP2 ELOVL5 DNAJC3 FAM161B SSR1 ST8SIA4 ZBTB26 SEMA4D SRPRB ENPP3 CTSA UCP3 SH2D3C SEC63 DDX49 TTC19 RETREG1 CD44 SP2 C12orf43 EVC2 GBA2 FHIP2A RPL12 DNMT3A TSLIG3B CYTH3 ING3 CEACAM1 MARCHF3 BCL7A C2CD5 RELL1 ZFHX3 FNIP1 MSH3 ZDBF2 RPL38 C8orf88 SLC27A2 ITGB5 ATF6 ENPP4 MTCH2 UGGT1 ATP6AP2 TRNP1 GOLGA8Q SLC20A1 RPLP2 CLCC1 PPFIA4 ESM1 IFI44 HTRA2 MYORG SIK2 SUMF2 PTDSS1 MTMR11 KIF13B NOS3 CDK11A AARS1 ZBED11 ZNF418 HECW2 MIPEP MEGF8 PAM APOL1 HCN3 GALNT1 PRR5L RTN4R PAFAH1B1 ZNF620 TDRD9 CD2 TRMU ARMCX4 ANXA6 RSAD2 CAB39L DHX35 HCFC1 APOA1 FUCA2 CCDC71 LMAN1 TRIM21 C9orf43 ERGIC3 FARS2 CXCL16 PELI2 ASAP1 HUS1B TARS1 RRAGD CCDC146 EDA2R DHCR7 RPL27A TKT PLCD1 PHLDA2 CLIC3 GLUD2 ANKRD36 ZNF594 TSPAN5 DRAM1 S100A9 AARS2 ITCH SLC26A4 GATB MTURN COA7 CEP43 TRIM41 CREG1 PGM2 TRIM39 OPLAH INIP RAB33B PSMC4 SIDT2 TCTN2 HNF1B ANKMY2 TASOR2 TEX22 STIM2 SLC35F3 PDE8A PPP1R9A PRUNE1 TPRG1 ZNF578 ELP5 SMAD4 PSME4 RPAP2 RPL36 FSTL3 KCNQ3 MOSPD1 SDHAF1 ARSA LZTS3 ABHD12 PLD3 UFSP1 RYR1 GIT1 ZNF555 LILRB1 LYSMD2 SP110 DBN1 BEX2 SQLE CTSB FASTKD5 EVC C8orf82 EXTL2 SLC66A2 CD82 TNFRSF25 LEKR1 AJUBA CARD10 HSP90B1 OTUD1 TADA2B OSBP2 GLCE AP4E1 CLK2 BRCC3 PIK3CD BCL9 GUCY1A1 BORCS5 FAIM2 TRIB3 ROR2 CIMAP1B ARSB NBPF10 CASZ1 KCTD3 FADS1 ZC3H3 TNFSF11 STAT2 ST6GAL1 CDC50B CEP68 GSTM1 IL1RAP SIN3A CCPG1 TMEM86B SYTL2 MYO1C ATP2B1 TRNT1 VPS13C XPOT MBOAT7 RFC3 ANKDD1A CD101 LRRC8C STARD13 EBP BLOC1S6 CZIB TMEM97 MAPK3 TKTL1 PEAK1 RNF25 ZNF787 H4C13 ATP6V0A2 GGA3 MPPE1 TMEM209 ITGA1 SMAD5 GORASP1 SEC62 CSTPP1 IFNLR1 CCDC30 TNRC6C TMED7 CKAP4 PTPRC GSTK1 UVRAG OPRL1 LOC728392 FBXO31 MYH3 ZBTB11 NDUFV3 TNFRSF10D MAN2C1 PIMREG PDE4DIP NDST1 SACM1L RORB CSNK2A3 IPMK TMEM87B CTSL NIF3L1 STXBP1 STIMATE CCDC47 GLI4 NLRP6 WWTR1 FZD3 TFAP4 SYCE1 OAS3 ELOC TLR1 RBM45 GZMB PITPNM2 SPN CUL1 PCDH12 LRRC28 RANBP2 LAPTM4A BTN2A1 CD2AP EMILIN2 TBCA KLRC1 IFI44L ARIH2 TMEM170B IFI27L1 ID1 ARVCF LSM3 ZNF780B LMAN2 SLC2A3 TEX9 SLC39A6 ELAPOR2 LCP2 ITGAM RIBC2 KHK MARS1 IKBIP KDSR ERH KLF8 LZTS1 CMPK2 MCTP1 RPL31 CDHR1 SYCP3 SLC35B1 RITA1 KDELR1 GLCCI1 FXYD5 MBLAC1 NT5E WWC2 KIZ OS9 ERF EBPL PPARG FBXO4 PDE9A ITGAV XYLT2 DNAAF10 RAB38 MLH1 ITGA4 RPL13A ACCS CCDC71L LRG1 TMED3 ITGB1 DDOST MARVELD1 ZNF425 PDCL3 EIF3CL IL6R ZNF821 METTL3 TMSB4X ZNF814 IMPG2 CD300LB AMPD2 ZNF329 RPL37A JAML TMEM217 SUV39H1 RGS1 POU2F2 UQCRB COMTD1 SYNE1 CHI3L2 AK3 PGLS PSENEN CXCL8 BACH2 RPL23 IFT172 HMGCR METTL26 EOLA1 EIF4E2 DPY19L1 CHD8 GPR155 EPAS1 ZNF813 GADD45G SPATA24 SNRPN TEF TTLL4 RTL10 KRI1 KLHDC7B DPH7 PDIA6 ATP5ME FSD1 PRDX5 CFAP58 IL1A GRAMD1C C1orf74 CFAP44 AGGF1 VRK3 ELFN1 ZNF483 VPS54 ALOX5AP POLI S100A5 TMEM138 MTG1 GOLM1 VCPIP1 KLHL20 SYNM KCNN4 PRXL2B HHLA2 SPATA2L ZMYM4 ENG H3C6 ZNHIT1 WDR53 PAQR8 PDPK1 COQ9 ERAP2 MBD5 IMPDH1 RAB30 RPL37 TIMM23B P3H1 LILRA6 TOGARAM2 ACACA IFT20 GPR137B NRROS RSPH3 CTLA4 PFDN1 PATJ SERF2 MX2 RPL6 NTMT1 MOGS RPS21 RPL36AL P4HA1 GALNT12 TAOK2 RPS16 NFIC PPP1R3E SYTL3 NAB1 C8orf76 CEP350 HSD17B12 TNRC18 SMIM7 STX17 TAGAP TMEM107 ZNF516 FCGR3B MTLN EEF1D OST4 AFG2B HBEGF B4GALNT3 CAMLG TRIM38 HRG RPS11 FUT8 LRRC8B EMP1 HSPA2 CIMIP2B MYL9 RPL19 RPS18 RFX1 RPS3 SCYL2 C11orf24 TMEM255B LGALS9 SHISA2 TMCO4 PTPN22 AQP3 FGFR1 BRPF3 SPATC1L LARGE1 ECE1 NOTCH2 TLNRD1 P4HA2 COL11A2 ZDHHC1 ZNF608 MRPL52 POR CCNA1 ANXA3 JADE3 ATF7IP KRTCAP2 NAGA LRRC20 ADAM9 CHRNB1 PBX4 STX1A MAP3K14 ZNF547 ADGRE2 ZBED2 DCAF15 ZNF706 FTH1 ADPRHL1 NUP98 XAF1 ZNF879 PIK3R6 HAGHL APOM ST7L ANKRD26 NDRG1 GLMP SYF2 WBP2NL SSR2 KPNA5 TMSB10 RPL22L1 PPARGC1B SLC16A1 CCDC28B NPIPB11 ZNF829 EYA3 MX1 ATRIP INTS2 CSTB GOLGA8O MRRF MMP25 ALDOA UBQLN2 CARMIL1 SLC39A8 IL12RB2 ZNF460 GARNL3 CANX TFRC EXD2 RWDD4 TMEM200A SEM1 ZYG11B NOMO3 DTX3L GNS MLC1 PTGER3 NECTIN3 NHLRC3 MSMO1 RPS6 YPEL2 CASP8 TAF5 SNPH KLF3 AGK PSMG3 ZNF438 TRAPPC12 CCR7 CCDC74B FAM167A LDHB TRUB1 NBPF3 NOPCHAP1 SARS1 TNS4 LDOC1 RPS2 CCR8 PRCP CLASP2 ZNF200 MYRF VWA1 MYOM1 EVI5 BCR TMEM50A KNDC1 ARL11 GTF2H2 COPS9 ADSS1 PPFIBP2 ARL2 RPS20 TUBE1 UBE3D RCL1 MED17 SGCB CX3CR1 TRIM7 PERP TM9SF2 ANKRD12 HPSE SYNPO BMAL2 C19orf53 FAM131B CASTOR1 GLIPR1 CAMK1D ENDOD1 ZNG1E ABCG1 RDH11 ANTXR2 PLXDC2 E2F3 LRTOMT DNAI4 MSH2 ITGAD DNAJB4 SEC14L2 TMEM115 RPL24 HLX NTNG2 SLC6A6 CD46 KANSL1 GINS1 TUBB3 SPCS2 TIGD1 CLDND1 CD6 MTRR MYH7 SCCPDH ODAD4 GPR157 IL31RA TXNL4A PDK4 DPM2 TGFBI MZB1 ZNF343 PLP2 RPL7L1 QSOX1 DNAJC19 CENPM ICAM3 PGBD2 SLC25A20 NUP93 OXR1 DHX30 STAT1 PFDN2 EEF1B2 DOK7 THOC3 ZNF532 COL6A3 DYNC1LI2 PPFIA3 ZNF184 EMD TBCE CELSR2 NCF1 SLC4A7 NDUFS5 YJU2B WNT9A LBH TRDMT1 EVI2B SPOP PNPLA7 SMCO4 PSMA1 CEP170 MYOF RSBN1 TRIM3 SSBP4 HECTD4 MROH8 CCDC7 ANKRD36B PSEN2 ACAT1 TBL3 SLC38A6 USP21 NEFL WDR26 PLAUR FAM120C CPTP UBE2Q1 SNCA INSIG1 TIMCC CCNC RBM20 DNAJC16 ITGA2 KLHL23 SVBP ARMCX6 ZNF34 TRNAU1AP TULP4 F5 SPRYD7 EIPR1 SDC4 NOMO1 TYK2 PHF12 AIF1 MINPP1 LRP10 ZNF559 GM2A CYP51A1 ADAM19 SLC9A7 GNAS SETD7 CDC42 CD276 DCTN3 OTOG PROS1 STRIP2 RNF146 PRR5 RABL3 CRYZ MYLK ASTE1 TAF1D IL1RN RPRD1A SLC39A13 TRIT1 ADO IL23A ITGB2 PRKCE GK RAB4A CCDC66 MRPS18A ADAMTS10 CIC LAPTM5 CCDC167 RASD1 DDX51
